Gene lists read by software from the paper's tables and supplementary files (Rummagene). Names were converted to human gene symbols, whatever the organism studied; row order is not kept.

Genes (10): DAPK1, PTEN, CADM1, PAX1, CD1A, NDN, DCC, TIMP3, PAX5, RASSF1
Column: 10528_2019_Article_9941.nxml--Gene
Caption: al. 2018. Methylation linked with exposure to smoke or alcohol is presented in Table **4**  Methylation linked with exposure to smoke or alcoholNDNCD1ADCCPAX1PAX5DAPKNo correlationCADM1TIMP3RASSF1p16PTENAlu seguencesLine1 sequences

Paper: PMC7113219
